Paper: PMC4359454
Source: Rummagene, which extracts columns of genes from supplementary tables. Genes are given as human symbols even where the study used another organism, and not in the table's order.

Column: 12943_2015_320_MOESM10_ESM.doc-0-Primer_set
Genes (11): KLF4, ITLN1, MACF1, NDRG2, MMP9, VEGFA, DCUN1D5, CCT3, PPM1G, GAPDH, ENO1
